Paper: PMC11048332
Gene lists read by software from the paper's tables and supplementary files (Rummagene). Names were converted to human gene symbols, whatever the organism studied; row order is not kept.

Column: biomedicines-12-00818.nxml-Table_2-Gene
Genes (9): BAIAP2L1 GCKR JMJD1C NR2F2 PPP1R21 PRMT6 SHBG SLCO1B1 ZBTB10
